Paper: PMC10521478
Gene lists read by software from the paper's tables and supplementary files (Rummagene). Names were converted to human gene symbols, whatever the organism studied; row order is not kept.

Column: 13287_2023_Article_3491.nxml--GENE
Caption: Meanwhile, we identified 7 fusion genes (Fig. **3**)  Fusion gene detected in extracellular vesicles through nanopore sequencingRAB13PCOLCE2RPS23HSPB1ANXA2
Genes (5): HSPB1, PCOLCE2, RAB13, ANXA2, RPS23
